Paper: PMC6202229 (part 1 of 2)
Source: Rummagene, which extracts columns of genes from supplementary tables. Genes are given as human symbols even where the study used another organism, and not in the table's order.

Column: NIHMS954016-supplement-Sup_Table_4.xlsx-Identified_proteins_by_SILAC-Unnamed_2; NIHMS954016-supplement-Sup_Table_6.xlsx-Figure_2-Figure_2a
Caption: targeting16, and biotinylation (Supplementary Fig. 8b–d), and then used SILAC to identify 1,268 proteins (**Supplementary Table 4**)
Genes (1265): PSMC3, GTF3C3, RPL38, TUFM, SMC1A, ADNP2, NCOA5, AP2M1, PRPF6, MIS18A, BBX, H4C1, KIF20B, POLR2C, MASTL, KDM1B, TP53BP1, PSMD2, QRICH1, FABP5, BRCA2, GTF3C2, EMC1, RBM5, BAZ1B, PRPF8, RSBN1, PGAM5, AQR, NXF1, PAFAH1B3, CPSF2, ALDH18A1, RPS18, RSL1D1, SRPK1, LENG8, TPT1, POLA1, CENPL, PSMA4, ATAD5, ACACA, SMARCA4, RPL28, PRPF4, GNB2, INTS7, XPO5, SVIL, FUBP1, MCM2, MYO1C, CSDE1, HOXB9, MED16, GTF2H2C, DDX5, RPL31, NFIC, PKP2, CELF1, DDX52, AHCY, FLNA, USP3, DDX50, PSMB6, SNRNP200, USP48, NAT10, LARP4, CDC40, TUBB, NUP155, SART3, RNF213, PGK1, EXOSC3, APOBEC3B, SNRPA1, WDHD1, RPL18A, FUS, HUWE1, GTF3C4, RPS24, SNU13, MNAT1, SEC22B, TRRAP, BMI1, LAS1L, EXOSC4, TENT4B, UHRF1, CDK11B, RPL35A, PHF8, ALDOA, AKAP8, ZNF148, SEPTIN11, TASOR2, RUNX3, DDOST, MDN1, PRDX1, NOL11, EEF1G, ESF1, KIF18B, SETD2, LMNB1, PDLIM4, RPL27, RRP36, AHCTF1, INTS13, EP400, KIF22, RPL27A, SENP3, CAMK2G, MAK16, UTP3, SSRP1, PARP2, RBM39, USP7, ACLY, ZFAT, PSMC4, TRIM28, DHX57, CTBP2, CKAP5, CTCF, CDC16, PALB2, RPL7L1, WDR76, TOPBP1, PALLD, INTS4, MCM3AP, FAR1, PKM, DAZAP1, EEF1D, FARSB, RBM45, ELOA, KDM5C, FAU, ARPC1B, DNAJA2, RBBP8, OTUB1, ESCO2, DSG1, ARID2, LRRC59, RPL14, RPS11, SNRPD2, BRIX1, MBD2, FANCM, TAGLN, KNL1, NUP85, PSMC6, RPS25, ANLN, DYNLL1, BAZ1A, TAF2, XRN2, PHGDH, NOL10, RPS13, TPI1, DHX37, ZCCHC8, CPSF7, CENPN, S100A8, RPLP0, DCAF1, FXR2, PPHLN1, GPATCH4, POGZ, SUPT20H, RRP8, RPS3A, SPR, TOP2B, DMAP1, NOP58, PRPF19, RPL35, NIP7, EPRS1, ANAPC1, KDM3B, LOC102724594, PAICS, MAGEB2, PSIP1, TUBG1, NGDN, MDH1, EIF2S1, SEH1L, PES1, RFC4, ZNF207, CUL4A, RBM7, RPL24, TRIM27, HNRNPA0, NOP2, CENPV, PNO1, SMARCAL1, BARD1, ARID1A, NSD1, SAGE1, SNIP1, RFC3, PARP1, NUP88, LRWD1, RAD50, ZBTB11, NOP56, CHD2, KIF4A, NOL8, DDX56, RAD18, NME2, EPB41L2, CSE1L, ZC3H14, SENP1, NUP98, FADS1, NMNAT1, NUP133, AKR1A1, NUP205, RBM10, FANCB, MTREX, RALY, GATAD1, SF3B6, KAT7, ZC3HAV1, SRRM2, DPM1, POLE, RACGAP1, EHMT1, KPNB1, PSMD12, POLDIP3, ZNF185, LIMA1, LARP7, DDX21, TCF20, NSUN5, SYMPK, WDR75, PCGF6, PRKDC, RPS12, DIMT1, SMC3, ZMYM2, SPTBN1, CREB1, PINX1, PUM3, OIP5, IK, CACYBP, P4HB, PAPOLG, SPOUT1, GTF3C1, ORC4, PRR14, SAP30, TOP2A, HSP90AB1, NOP10, APOBEC3C, MSL2, SFPQ, SRP14, SRSF7, AURKB, ATP5F1A, XPC, POLR1C, ZNF326, KIDINS220, RBM3, SNW1, SRPRA, SUPT16H, STAG2, ASH1L, ZNF462, BRD1, SRRM1, CORO1C, RLF, FLII, NKRF, FASN, URB2, EFTUD2, ZNF512, WDR33, PPIL2, SETX, HNRNPA1, RECQL4, PRMT1, PSPC1, GEMIN4, RIOX1, GAR1, RFC1, NACA, DNAJA1, TRIP12, URB1, MSH2, MPHOSPH8, CENPT, FRG1, EIF4A3, MCRS1, MED12, BUB3, EIF6, TRIM33, VIRMA, MKI67, EIF3C, MYO1D, SMN1, PIAS1, ZNF217, RBBP6, ABCD3, HBA1, TFIP11, NUP153, DDX49, RPS16, KAT8, IPO5, NDUFA9, FOXK1, AATF, MATR3, RBM25, CHD1L, MAGOHB, TARDBP, SLTM, RPL34, DDX17, GTPBP4, CHERP, SIN3A, CCAR1, FHL2, ERCC3, DDX54, TBL1XR1, FRMD6, DDX3X, YEATS2, IMP3, RPS15A, DDX10, VDAC2, WDR5, DDX1, ETV6, HNRNPDL, HNRNPL, SUMO1, ZC3HC1, EIF3F, NOC4L, EZHIP, RBM28, BRIP1, PHC2, SMPD4, H2BC13, RPL8, RPL11, EXOSC10, LMNB2, CBX4, CENPP, FAM111A, U2SURP, FADS2, SLC25A1, ACTN1, SEPTIN9, ACP1, DDX42, FSCN1, SMTN, APOBEC3F, BABAM2, AP2S1, ACTA1, PRAME, FXR1, TLN1, NAA40, ZNF384, NCAPD3, SND1, BCLAF1, IGF2BP2, UTP15, DLG5, DHX9, EIF2S3, MSH6, FLOT1, MYBBP1A, PDS5B, SHPRH, PWP2, NCAPG2, POLR1B, PHLDB2, RBMX, SLC25A10, KHDRBS1, RRP1, CIAO1, PHF3, PSMA2, SF3A2, NCAPG, SMARCA1, RAN, SPTAN1, NUDT16L1, CDK1, GDI2, IARS1, THRAP3, NUP37, QSER1, CSNK1D, RPL15, RBM19, RPS5, RBM12B, RANBP2, MAGEA4, BAZ2A, MISP, CIT, INTS1, SRBD1, TECR, DHRS2, CSTF3, CPSF1, MTA2, RRAS, C3orf38, PSMC5, WDR74, RBM15, CENPC, DNAJC13, UHRF2, MORF4L1, SUGP2, RPL23, BOP1, TCP1, CDC45, RPS17, HSD17B11, PPP2CA, NIFK, DIDO1, ANXA1, IMPDH2, GNL3, RPL32, LGALS1, SART1, PCNA, CHTF18, CCDC59, WDR3, MED23, DUSP11, PGAM1, GCN1, KIFC1, MBD3, PDIA3, GRWD1, RAD21, ABCF2, PRR12, ASH2L, DDX46, EIF4E, DDX31, ARF4, PNKP, RECQL, RPL21, TPR, HNRNPA3, VEZF1, TIAL1, HASPIN, SUN1, USP39, DHX8, CAD, DCAF13, PTGES3, CENPB, KDM5A, SPATS2L, GTF3C5, MLH3, PCID2, USP36, DRG1, NSMCE2, KAT6A, GTF2I, PLRG1, TRMT1L, PPP1CB, NUMA1, RPL3, WDR46, HNRNPM, PPIA, RRP12, NNMT, FUBP3, KIF18A, IQGAP1, GNL2, RPL18, NSUN2, HNRNPH1, SF3B2, RSF1, EIF2AK2, ERCC4, SEPTIN7, SGO2, PSMD3, CBX2, REXO4, CSNK2A2, SUPT6H, XAB2, RFC2, SUZ12, CXXC1, RPL39, STAU1, RNF168, GNAI2, INTS9, RBM4, CTDSPL2, TSLIG3B, TJP2, ZNF281, CAPNS1, CDC5L, TEX10, C5orf24, EIF3I, PRDX5, SF3A1, CAPZB, SMU1, CDCA2, EXOSC9, DNAJB6, DDX6, SAMM50, CSNK1A1, INTS6, PPIB, CENPI, SLC25A13, PPAN, POP1, FEN1, MOV10, SMARCC1, CYFIP1, RPS27, RPS3, PGD, COIL, RSBN1L, PDS5A, NUP160, MEN1, UBE2S, SAR1A, SLC25A11, NCOR2, TASOR, CIRBP, LSG1, MRE11, SMARCE1, RNH1, SUPT5H, RPL10, KPNA4, EIF5B, ZMYM3, TARS1, SCRIB, FLNB, DNMT3A, CHAMP1, INTS12, SMC4, HNRNPU, HDAC2, HADHB, SMARCB1, PML, RPL5, SRSF3, HNRNPK, IPO7, CCND1, PTPN1, CBX1, SLC25A5, KPNA3, NPM1, LMNA, WDR82, TSLIG3A, KNOP1, ZNF496, YES1, EMD, RMI1, DHX30, CBX8, LUZP1, DDB1, JUP, DPF2, ETF1, RPS29, UTP23, UTP4, YLPM1, CCT8, VCP, NONO, CRYAB, PABPC1, FLYWCH1, MGA, CCT4, SAP18, EIF3L, TPX2, RPL23A, ORC5, H3C1, KHSRP, FTSJ3, USP22, PRPF40A, KIF23, MED1, ZNF280C, RBFOX2, WDR43, MTA3, BRCA1, RUNX1, USP5, DNAJA3, THOC2, RPS7, ERCC2, STAU2, THOC6, LIG3, CSNK2A1, PELP1, MBNL1, U2AF2, RBM22, KIF2A, RMP64, KIF20A, POLD1, ZNF644, ALKBH5, RPF2, EIF3K, POLR2L, FLNC, FBXO11, BMS1, ZNF407, H2AC11, ILF3, KPNA1, TRAIP, RRP1B, SF3A3, DIS3, DNTTIP2, KDM5B, RPL9, LDHA, NOL6, RPL13, CDCA8, LBR, EIF3A, RIF1, SMC5, KRR1, COPA, SMC2, XRCC5, SRPK2, RTRAF, MCM4, GLYR1, SNRPA, EEF1A1, RPA2, RPS27A, LACTB, VRK2, HNRNPUL1, AKAP8L, UBR5, SLX4, DGCR8, PARP14, NUP107, TGM2, UTP20, ZNF451, DDX51, EXOSC5, MAGED2, RPL7, CDC73, PPME1, YWHAZ, SEC61A1, RBBP4, GAPDH, HNRNPC, KMT2A, RPS9, NOL9, TRIM25, SRSF5, WRN, KDM2A, RPA1, PTPN2, UTP18, DHCR7, MIF, CSTF1, RPS8, HNRNPAB, ANXA5, IFI16, PRC1, SNRNP40, TMEM33, NCAPD2, CS, HMGCS1, DNA2, CFL1, HNRNPH3, METAP1, TICRR, RPS2, TUBA3C, COTL1, PRDX6, NIPSNAP1, ADAR, HIRA, EHMT2, NUP93, DBN1, MYL6, TEAD1, NOC3L, CRNKL1, UBTF, RPS6, EIF4G1, CCNF, RECQL5, SLIRP, EWSR1, BEND3, PTBP1, RRS1, SAFB, TLK2, DHX16, BLM, UBE2I, RPL7A, CLSPN, TAF15, RPS20, RPL4, RRP7A, HSPA4, SERPINH1, BYSL, PPP1R10, HADHA, FBXL18, MRPS34, AP2A1, HNRNPR, TAGLN2, CENPF, CCT3, WDR36, PPIL1, PFN1, DYNC1H1, DOCK7, PYCR1, PABPN1, ELAVL1, RCC2, CYB5R3, WAPL, API5, ALYREF, H1-1, EIF5A, CCAR2, SNRPD1, ACIN1, NUTF2, RCL1, GATAD2B, FCF1, ANXA2, ESYT1, DKC1, MED14, GTF2H1, CMAS, HEATR1, PARN, DDX47, MACROH2A2, PA2G4, MCM6, GTF2H4, RPS4X, ORC1, NAB2, NIPBL, SERBP1, PBRM1, RPA3, PSMD8, GTF2H3, RPSA, BRMS1, DDX18, HNRNPF, POLR1A, AP2B1, CPSF4, MCM10, RPS6KA4, NOSIP, PAK1IP1, HNRNPH2, HNRNPA2B1, FYTTD1, XPO1, EXOSC1, RPN2, FBL, HSPA8, CMSS1, KRI1, KHDRBS3, SLC16A1, RPS23, XRCC6, DEK, INO80, POLR1E, PRPF31, CBFB, GNL3L, KDM1A, UPF1, DDX24, TONSL, EIF2A, CLIC4, EIF3G, NAP1L1, ZMYM1, EXOSC7, UTP14A, EIF4A1, FANCD2, MCM3, G6PD, RBM14, ATR, DHX38, ZBTB1, RPL10A, FDPS, SRSF1, DDX20, JADE1, HOXC11, RBM15B, ZMYND8, RTCB, TFRC, MLH1, NSD3, AHDC1, G3BP1, KPNA2, TBL3, PI4KA, MSN, INCENP, USP13, DUSP3, PHF14, HNRNPUL2, EIF3E, EMG1, NCBP1, CHD9, EIF3B, PHB2, UTP6, NOP16, UIMC1, GSTP1, PSMC1, SMC6, THBS1, ILF2, TCOF1, FN1, RNF40, HACD3, PLK1, SRP72, CHAF1A, SYNCRIP, PPP2R1A, SMCHD1, DDB2, NUDT21, ADD1, TCERG1, WDR18, EEF1B2, RPF1, PHB1, TOP1, NTHL1, LYAR, LTN1, MIDEAS, SF1, RPL26, RPL13A, IMP4, ERLIN1, RBM34, RBM17, MCM7, RPS19BP1, KIF7, AIMP2, KIF2C, ASPM, PHIP, HDAC1, CHD4, RUVBL1, HDAC3, SRSF10, ICE1, CTNNBL1, ZC3H11A, RPL36, CSRP2, BPTF, CLTC, FBXO38, WDR12, BCAS2, FANCA, SRSF6, SEC11A, LSM4, RBM27, ZBED5, ATM, MDC1, BRCC3, SLX4IP, DNMT1, EZH2, MLF2, GFUS, NBN, RPN1, TOP3A, NUCLEOLIN, AHNAK, FBXO22, ADD3, LUC7L3, NSA2, RUVBL2, CDC20, MAD2L1, FNDC3B, SLC25A3, SRP9, CUL2, SNRPE, ERH, ARID5B, CCT6A, ECT2, ARPC4, RPL19, HCFC1, CCDC86, SON, STRBP, NACC1, AAAS, DDX39B, YY1, CEBPZ, RPL30, SMARCD2, NMT1, NOC2L, ZBTB20, CPSF3, PSME3, TBL2, RPS21, RPL22, EXOSC2, MACROH2A1, ABT1, PAXBP1, HJURP, TMEM201, RAVER1, EIF3H, TYMS, CAPRIN1, YTHDC1, ZNF106, ADNP, BRAT1, ACTL6A, SPEN, VAPA, NCAPH, DHX36, SNRNP70, SRSF9, APEX1, ATAD2B, EPB41L3, PHF5A, RPP30, MAGT1, PDLIM7, PSMB3, CPSF6, ABCF1, CCT2, MYO1B, ANAPC7, MPG, PUF60, NUP188, HNRNPLL, CENPU, VRK1, HSD17B4, PSMA5, TOE1, XRCC1, RPL6, NQO1, ORC3, DHX15, UTP25, HSPA1A, WBP11, MYH9, RNMT, EIF3D, RIOX2, EED, NSMCE3, BAG2, RNF20, MED13, POLR2B, OSBPL8, TAF5, ARID1B, MBD1, DDX27, HLTF, RING1, RPS28, NOP53, ATAD2, PCM1, MCM5, RTF2, MTHFD1, MOB1A, HAT1, LRPPRC, FANCI, CDC27, HP1BP3, SNRPD3, OCIAD2, APTX, NSD2, SRPRB, DHX40, ZMYM4, LDHB, UTP11, RPS14, DNTTIP1, DDX23, FBXL6, CDC7, PKP4, SF3B3, RBM6, ANP32E, POLR2A, RNF216, CLIC1, EIF2B4, NHP2, PDCD11, TMPO, PRDX2, RFC5, ZFR, TERF2, PHF6, UBA1, SIPA1L1, HNRNPD, PCBP1, TPM3, EEF2, TRA2B, CENPM, STT3B, SF3B1, EBNA1BP2, NES, BTAF1, HSPB1, ARF3, FMR1, SRRT, RPL12, NOLC1, OGT, RPS27L, TRMT112, RNF2, SNRPF, MIS18BP1, CENPO, RNGTT, RRP9, CBX3, RCC1, IQGAP3, VIM, ZNF638, RACK1, MSL1, DHX33, SRCAP, SMARCA5, RPL17, S100A9, SUV39H1, PLEC, RPS26

Column: NIHMS954016-supplement-Sup_Table_4.xlsx-C-BERST_Cen_IDs-Unnamed_3; NIHMS954016-supplement-Sup_Table_6.xlsx-Supplementary_Figure_9-Sup_Figure_9a
Caption: targeting16, and biotinylation (Supplementary Fig. 8b–d), and then used SILAC to identify 1,268 proteins (**Supplementary Table 4**)
Genes (460): RBM45, TOP2B, RPA1, AHDC1, MLF2, EED, CDCA2, AURKB, HNRNPA2B1, PLRG1, CENPL, ZNF407, WDR43, NAB2, CXXC1, ATAD5, RLF, CTDSPL2, ICE1, JUP, VEZF1, PBRM1, ZNF217, TEX10, MKI67, HNRNPH2, RAVER1, MED1, BCLAF1, SMARCE1, HDAC2, CENPI, TP53BP1, SUN1, OIP5, SMC5, PNKP, BBX, ATAD2, MPG, NFIC, ZC3HC1, EXOSC10, SYMPK, GNL3L, NUP188, ANAPC1, RFC1, HNRNPM, CENPP, RPA2, KMT2A, POLR2B, CDC27, MIS18A, CHAF1A, SAFB, COPA, ZNF644, RNF2, ZMYM3, NSD1, FUBP3, RSF1, TEAD1, EZHIP, ZC3H14, ARF4, NSD3, FOXK1, BAZ1A, KIDINS220, ADD1, RNF216, SMARCA4, UIMC1, SRRM2, DNMT1, PALB2, NUDT16L1, PRKDC, ZNF638, INTS4, BYSL, TPR, QSER1, MED23, KDM2A, SENP3, MOV10, MBNL1, XRCC1, PELP1, CHD4, ATAD2B, SLX4IP, RBM3, COIL, RFC2, ZBTB20, KRI1, SMC2, CYFIP1, WAPL, RBM15, C3orf38, BAZ1B, EHMT1, UPF1, CDC5L, MBD3, ZMYM2, POLE, HNRNPA1, BMI1, ESF1, MTA3, PPHLN1, TPM3, MORF4L1, MGA, KIF2A, NOL11, SLC25A10, ORC5, SUV39H1, URB2, POP1, ASH2L, NUP153, DCAF1, SNW1, FBXO22, HNRNPH3, TPX2, CBX2, PIAS1, UBE2S, WDR76, UBR5, FLII, SMCHD1, RBBP8, PLK1, SMC6, MTA2, MIS18BP1, SGO2, CHD1L, MSH6, BRCA2, GLYR1, UHRF1, DHX30, USP22, NOSIP, KDM5C, DOCK7, RBM27, SMN1, TLK2, CDC7, RBM5, DNMT3A, AKAP8L, STAG2, SLC25A13, PSME3, INTS1, ANLN, XRN2, FHL2, ARID1B, ZNF207, PHF14, BRIP1, AKAP8, KAT7, ORC3, MSL2, ADNP, CIT, NOL9, TASOR2, SIN3A, ZMYM1, CENPT, SRBD1, UHRF2, NSUN2, SUGP2, UTP20, SAGE1, KDM3B, TUBG1, GATAD2B, INTS9, EFTUD2, ORC4, SLX4, PRC1, KHDRBS3, RIF1, SUPT20H, PHC2, RACGAP1, EP400, ZNF462, RNF168, ZFR, SMC3, EZH2, CDCA8, INCENP, CPSF6, PARP1, CENPB, ZNF326, TRRAP, SETX, ASPM, ERCC2, API5, CPSF1, DUSP3, KIF23, TRIM27, TAF15, NCAPG2, DIDO1, RAD50, DHX38, KIF18B, RBM10, SUZ12, SMARCA1, KIF18A, DHX36, ZBED5, INTS12, PHF8, USP13, EHMT2, SIPA1L1, TICRR, KIF22, FUS, BRCA1, LTN1, DHX9, MCM10, DUSP11, RSBN1, YY1, ASH1L, DDB2, BPTF, SETD2, FNDC3B, BEND3, ZMYM4, CIRBP, BLM, INTS6, DGCR8, HNRNPLL, TRMT1L, GTF3C4, NUP98, USP3, PALLD, GTF3C5, TASOR, RUVBL1, OGT, POLD1, TSLIG3A, MED13, NSD2, MASTL, BTAF1, YEATS2, SF3B1, PTPN2, KIF7, ADAR, TRIM28, TRIM33, CLSPN, RBM19, MNAT1, TRA2B, PKP2, HASPIN, DLG5, RPA3, KHSRP, GTF2H1, LUC7L3, BAZ2A, ATM, HNRNPF, KDM5A, QRICH1, CIAO1, NUMA1, GTF2H4, TOPBP1, AHCTF1, KHDRBS1, TOP3A, RUNX1, SUPT6H, TERF2, TARDBP, POGZ, CENPN, CCNF, TRIP12, SRRT, RECQL, RNF40, DMAP1, KPNA1, RBM4, ZNF148, IK, KDM5B, ZMYND8, RNGTT, FBXL18, BUB3, DPF2, AATF, CBX4, ZNF281, NUP88, DDB1, ADNP2, THRAP3, NSUN5, MDN1, UTP14A, NOL8, HNRNPC, KNL1, CENPC, DHX16, TMEM201, ZNF451, PKP4, SMARCAL1, CENPF, PHF3, CHD9, TSLIG3B, DHX40, RBM17, GTF3C2, RECQL4, KIF20A, KIF4A, MATR3, MBD1, PRAME, SMARCC1, MTREX, RTF2, C5orf24, HNRNPK, MED12, MYO1D, HNRNPAB, BRAT1, CSTF3, ZBTB1, GEMIN4, ORC1, PHLDB2, HIRA, GTF3C1, NBN, ERCC3, KIFC1, LRWD1, ZC3H11A, POLR2A, MIDEAS, LIG3, FANCI, HJURP, AP2B1, CAPRIN1, ZNF384, FANCM, CENPM, SF1, TMPO, TOE1, CDC73, UBTF, SMC1A, VDAC2, PRR12, CELF1, KIF2C, HOXC11, POLDIP3, CTBP2, HLTF, ZFAT, TONSL, PCBP1, RBM22, NACC1, USP7, NTHL1, NOC2L, BARD1, YLPM1, PHIP, RBMX, GTF3C3, FUBP1, WRN, IMPDH2, ZNF280C, DDX20, HNRNPUL1, FANCA, EIF3I, URB1, LAS1L, PPP1R10, SCRIB, ESYT1, FANCD2, RBM6, CUL2, MRE11, TRAIP, ZNF106, NCOR2, YTHDC1, SUPT5H, WDHD1, IFI16, CDC45, HDAC3, VIRMA, AQR, HOXB9, POLR2C, USP48, NSMCE2, MLH1, CBX8, OTUB1, RBM12B, ATR

Column: NIHMS954016-supplement-Sup_Table_3.xlsx-Identified_proteins_by_SILAC-Unnamed_3
Caption: are strongly enriched in the sgTelo sample relative to sgNS (H/M) (Fig. 1b and **Supplementary Table 3**)
Genes (905): ENO1, MYBBP1A, TEAD1, SRRT, CYB5R3, PSMD11, RPS12, NGDN, PSMD3, UTP14A, ARF4, RNH1, AAAS, NOL10, CENPB, DAZAP1, VIRMA, SRBD1, TUFM, NAB1, TONSL, CSE1L, DDX1, DDX47, ZNF185, ERCC4, SMCHD1, RPS18, NOP56, MATR3, NSA2, CPQ, WDR18, H4C1, PSMC1, SF3B6, PKM, RPL13A, MIS18BP1, WDR43, ASPM, RFC1, SNRNP40, MGA, AP2B1, SRSF7, BAZ1B, FBXL18, NPM1, TFRC, TCP1, TALDO1, SRPRB, PRDX1, CRNKL1, SNRNP200, IFI16, ZNF281, TAF15, TIAL1, RPL23A, SLC25A5, GTF3C5, RPL15, LDHB, NSUN5, RSL1D1, MACROH2A1, OGT, IPO5, ANXA5, CLTC, RPL35, DUT, LTN1, APOBEC3B, POLR2B, PMS2, TPR, TLN1, RPN2, IPO4, CHERP, CAP1, LEMD2, RPS27A, NUDT21, SLC25A13, SMC5, PPME1, POLR1B, PGAM1, PSMC2, SNRPD1, RPL38, RPL13, FADS2, CBFB, YWHAZ, FLII, MCM10, PCID2, MYL6, EIF4G1, INTS5, NUP155, ZC3H14, INTS4, TAGLN2, NOVA2, INTS1, SLC2A1, NUP98, MTHFD1L, TLK2, TRMT1L, FBL, IMP3, ETV6, CFL1, RPL36, IMP4, RBM15B, SUPT5H, ALDOA, HNRNPUL2, XRN2, KIF20A, TEX10, ANXA2, KPNA2, CRYAB, HNRNPR, NOC3L, YLPM1, ACTC1, HNRNPL, HNRNPM, RFC3, RPS16, SSB, TYMS, FANCA, THOC2, EIF2A, SYNCRIP, MYO1C, DHX33, RTF2, SON, FXR1, MYO1B, COIL, RNF216, SLX4IP, ASH2L, PDS5A, GLYR1, PDLIM7, RPL8, DDX17, METAP1, RBM17, SPTBN1, FLNC, ACACA, RECQL4, AKAP8, POLR1C, ARF3, EFTUD2, PLEC, RPS20, KRI1, VDAC2, TSLIG3A, TRIM28, FUBP3, FANCM, POGZ, KHSRP, MAGED2, UIMC1, SLTM, YES1, AATF, TTF2, SIN3A, SMARCA4, RPS9, TARDBP, RPS3A, G6PD, MED23, SRRM2, NXF1, RBM12B, PPIA, KIDINS220, RAD54L2, PBRM1, CMAS, SAFB, CCT4, EIF2AK2, GRWD1, MAGT1, TASOR, HADHA, PRPF31, NSD2, BARD1, PKP2, U2AF2, EIF3L, WDR3, TAF2, XRCC6, NCBP1, HUWE1, NOP58, RPL30, HNRNPDL, MRPS34, TPX2, GCN1, RBM4, SEH1L, PSMB6, RTRAF, PES1, TINF2, BRCA2, CSTF3, RECQL5, TRMT112, GNL3L, INTS11, NCAPD3, HNRNPD, SETX, DHX9, RPL18, DHRS2, CCT3, RPS8, THOC6, EEF1G, RPL6, TBL3, SIPA1L1, PLK1, RPSA, CORO1C, RBM28, DHX30, CPSF3, POLD1, MCM2, CPSF1, CLIC1, MDH1, PHF3, TICRR, PPIB, PFKP, ILF2, PDIA6, UBR5, RPS3, CBX3, RPN1, KIF23, VRK2, SPTAN1, CPSF7, MBNL1, DIDO1, XPO1, ANXA1, CNN3, CDCA2, HNRNPA1, DHX40, NUP85, CHD4, RUNX1, PSMD1, RBBP8, TSPYL2, SRSF9, CS, MIS18A, HAT1, RPL4, EXOSC2, ZMYM1, RBBP4, HJURP, RPL7L1, MLF2, RNF20, EPB41L3, RPS19BP1, ZNF512, DDX27, RCC2, FADS1, RPL21, PGAM5, SNRPA1, GTF2H1, PHF8, RARS1, NOP2, CAPZB, NUP133, RPL22, POLR2A, BAG2, RCC1, NDUFA9, RPF2, RPL32, WDHD1, FUBP1, SSRP1, NUP107, PSMC5, DDX24, KPNB1, TOP2A, SMC1A, TUBB, RFC5, URB2, CCT2, DPM1, ERCC3, DDX56, COPA, RPA1, ERCC2, EZHIP, BRD1, SLC16A1, RPS29, AQR, UTP4, ATAD2, RBM39, HSPA4, DHX38, PRDX5, CUL4A, NCOR2, NUP160, FYTTD1, POLR1E, USP36, SMC4, FUS, PTBP1, SEPTIN7, PYCR1, EXOSC3, CEBPZ, NME2, RPL10A, MISP, RPL7, NUP93, MCM7, PHGDH, STT3A, PSMD13, PAPOLG, GEMIN4, RRP12, DHX37, DDX18, USP3, FTSJ3, TUBA3C, UTP25, TRIM33, CSTF1, TPI1, TOP3A, DDX49, SP100, ZNF106, DIMT1, MTREX, GSTP1, RUVBL1, NOL6, USP39, GPI, RRP7A, UTP18, NSUN2, LMNB2, DHCR7, RPL5, DIS3, NCAPG2, FNDC3B, POLE, EIF5A, LRRC59, PRPF19, ASH1L, RPS17, DHX15, PDCD11, PRMT1, TAGLN, H2AC11, USP5, RPS6, UBE2S, FEN1, EIF2S1, DNTTIP2, PALLD, EIF4A1, PRPF6, RMP64, PARP2, RECQL, BRIX1, USP7, RPS14, CCNF, PRPF4, CSNK2A2, RPS13, PARP1, UTP11, SMARCA1, RPL23, DDX5, NIFK, TSLIG3B, SF3B3, CHTF18, NAT10, ANXA7, UBE2I, FAR1, RRP1B, EIF3E, MKI67, CDC73, SNU13, RIOX1, DDX42, RPL27A, HNRNPH3, FANCI, EMD, RPL11, CAPZA1, HNRNPU, PDLIM4, CDK1, DOCK7, GNAI2, DDX20, NQO1, RBMX, GAR1, CAPRIN1, SLC25A1, RPL34, ZMYM3, NSD1, DCAF13, SNRPD2, HNRNPC, GTF3C2, AP2M1, ZC3H11A, C3orf38, NUDT16L1, LDHA, CP, KDM2A, TERF2IP, EXOSC10, RAB35, GAPDH, HADHB, CCAR1, ABCD3, MRE11, PWP2, SF3B1, POLA1, PHB1, SNRPF, MCM4, NACC1, FABP5, RBM14, CAND1, TPM3, H2BC13, DHX36, RPL3, STT3B, ATR, RPL10, RNGTT, ATM, RANBP2, DCAF1, ELAVL1, BUB3, TRRAP, CENPV, CENPF, RACGAP1, HSPA8, ACTN1, CAD, HSPA5, AHNAK, RFC4, MDN1, RPS24, TRIM25, MCCC1, ATAD5, EXOSC1, BOP1, SF3A3, PABPN1, ERLIN1, HNRNPH1, PYCR2, LMNB1, CKAP5, TERF1, DDX39B, KIF4A, KNL1, SERPINH1, EIF3B, KIFC1, NCAPG, WDR36, TENT4B, SMC3, PRAME, CTNNBL1, NR2F2, NIP7, ZNF326, RPS4X, KIF2C, RPS27, FASN, RBM22, MED14, XRCC5, NUCLEOLIN, NFIC, RPL28, IARS1, CTNNB1, PCBP2, ORC5, UTP15, SMC2, NAA40, PCBP1, API5, SMU1, ZMYM4, HLTF, MED12, URB1, VIM, PDCD6IP, HNRNPLL, ZBED5, RPL9, SND1, TOP2B, BPTF, FLNA, MAGEA4, FLOT1, DPF2, RPL14, CACYBP, NES, ZFR, LBR, ESCO2, CTC1, MSH2, GNL3, KIF18B, UPF1, FN1, RAD50, WAPL, UBTF, DDX51, PSMD2, NUMA1, SMARCAL1, ZC3HAV1, HNRNPF, RPS2, ZBTB20, CHORDC1, DDX46, DRG1, EEF2, NAB2, BRCA1, KDM5A, ERCC1, DYNLL1, HEATR1, U2SURP, IMPDH2, WDR46, PHB2, RRP9, DHX8, UBA1, SNRPD3, DNAJA3, KAT7, MTA2, PSMD8, ADNP, SNRNP70, SMARCB1, RACK1, PARN, CPSF4, AURKB, PC, FSCN1, DBN1, PRDX2, NMNAT1, CCT8, RPL12, ZNF644, RPA3, APEX1, HCFC1, TOE1, PAICS, TOPBP1, PIAS1, GTPBP4, BMS1, HNRNPA3, SMPD4, ABCF1, MTHFD1, RPS26, MAGEB2, WRN, DNAJA1, DDB1, SMC6, RFC2, GMPS, RPL18A, PSMD6, RPS7, POLDIP3, PSMB3, IK, ANLN, POT1, FRMD6, AHCY, SF3A1, NOL11, SRSF1, NAP1L1, PGK1, RCL1, NBN, SUMO1, PGD, DDX54, HNRNPUL1, SNRPB, RPS25, SUPT16H, HNRNPA2B1, EIF3D, DYNC1H1, HSD17B11, PHIP, ZMYM2, PTPN2, ZNF384, HMBOX1, ZNF638, ETF1, RPL31, SEC11A, SFPQ, HSP90AB1, SEPTIN9, PSPC1, HSPA1A, PUF60, DHX16, PLRG1, PABPC1, FANCD2, TP53BP1, RPS11, GTF2I, GTF2H4, ATIC, SLX4, SLC25A10, THBS1, ILF3, KPNA1, NCAPD2, WDR74, GTF3C3, TPT1, CPSF2, HNRNPA0, AHCTF1, BLM, RPS15A, RPL24, KIF2A, DNAJC13, RPP30, SUPT6H, SETD2, APOBEC3C, PHLDB2, NKRF, CSNK1A1, ORC1, RALY, DDX3X, LAS1L, HNRNPK, QRICH1, RIOX2, LRPPRC, HSPB1, SVIL, FHL2, RPL17, MAGOHB, TRIP12, RNMT, BAZ1A, CBX8, IQGAP1, RUVBL2, KDM1A, EIF2S3, DDX6, SYMPK, RPLP0, PSMD12, ACLY, TMEM33, GTF3C1, RBM19, RPS6KA4, LARS1, MCM5, MCM3, CDC5L, HNRNPAB, NOC2L, NONO, RAN, ZBTB1, HDAC2, PSMA6, ZNF827, KHDRBS1, RPL27, VAPA, RLF, CIT, SMTN, SUZ12, RIF1, GDI2, RBM27, OIP5, UTP6, NOL9, RING1, HIRA, PELP1, MAK16, PRC1, ACSL3, PPP2R1A, NUP153, EP400, ANAPC1, COL1A1, PML, TGM2, P4HB, EIF3A, EIF4A3, ADAR, RBM15, PFN1, SEC61A1, TRIM27, CDC27, UTP3, ATP5F1A, LIG3, H3C1, TARS1, WDR75, PUM3, G3BP1, DDX10, ESYT1, KPNA3, DDOST, RBM25, SUGP2, WDR12, SUN1, ALDH18A1, NUP205, MYH9, EHMT2, HSPA9, NOP16, JUP, SRSF6, MLH1, NUP188, MCM6, PCNA, BRAT1, NSD3, KIF22, AHDC1, GFPT1, PRKDC, SFXN3, KIF18A, MSH6, RPL35A, SMARCA5, SGO2, RMI1, BRIP1, TASOR2, DNMT1, FOXK1, RPA2, LMNA, CSNK2A1, IGF2BP2, CCT6A, PRPF8, STN1, SLC25A3, RTCB, NOSIP, TCERG1, SNRPE, GTF3C4, DDX50, EMG1, DDX21, RBM10, VCP, POLR1A, EEF1A1, DDX52, NUP88, UTP20, LRWD1, UHRF1, IPO7, RPL7A, PFKL, SLC25A11, CCAR2
